Gene lists read by software from the paper's tables and supplementary files (Rummagene). Names were converted to human gene symbols, whatever the organism studied; row order is not kept.

Genes (33): ADGRE2 ANTXR2 ANXA1 BTG2 CDKN1A CDKN2D CEP19 CFL2 FTH1 GLIPR1 ID2 ITGA5 ITGB1 LAMB3 LIMK1 MAPK6 MMP15 MYH9 NCF1 NRBP1 OLFML2A PLP2 PTPN14 SDC4 SH3PXD2A SLC16A3 SLC25A24 SSH1 SSH3 TMED5 TULP3 TWF1 UBE3C
Column: 41467_2021_25664_MOESM4_ESM.xlsx-Up-regulated_genes-Unnamed_1
Caption: pathways modulated by RNF5 activity in AML cells, we first monitored transcriptional changes in MOLM-**1**  Supplementary Data 1

Genes (23): ASNS BCL2A1 C1D CRLF3 DENND11 ENTREP3 HMGCS1 IER3IP1 MORF4L2 MRC2 MRPS27 MTURN PPP6C PRNP RNF115 RNF5 SAP18 SC5D SLC9A6 SOX4 SPNS3 SPTSSA TMEM181
Column: 41467_2021_25664_MOESM4_ESM.xlsx-Down-regulated_genes-Unnamed_1
Caption: pathways modulated by RNF5 activity in AML cells, we first monitored transcriptional changes in MOLM-**1**  Supplementary Data 1

Genes (486): ABCA13 ABCB10 ABRACL ACTN1 ACTN4 ACTR2 AHCY AHSG AKR7A2 ALB ALDOA ALDOC ALYREF ANXA1 ANXA4 ARG1 ARGLU1 ARPC1B ARPC3 ARPC5 ASPRV1 ATP5F1A ATP5F1B AZGP1 B2M BAG2 BAG6 BCAS2 BCLAF1 BLMH BPIFB1 BRI3BP BTK CA6 CAD CALML3 CALML5 CALR CANX CAPZA1 CASP14 CAT CCAR2 CCDC88C CCT2 CCT3 CCT4 CCT5 CCT6A CCT7 CCT8 CDSN CFL1 CLIC3 CLNS1A COPA CORO1C CPA4 CPSF6 CRABP2 CREG1 CRNN CRYAB CST1 CST2 CST4 CSTA CSTB CTSC CTSD CTSG CTSV CYC1 DARS1 DBI DCD DCUN1D2 DDX17 DDX21 DDX5 DDX6 DHX15 DHX9 DMBT1 DNAJB1 DSC1 DSC3 DSG1 DSG4 DSP DUSP14 ECM1 EEF1B2 EEF1D EEF1G EEF2 EFTUD2 EIF3A EIF3D EIF3F EIF3G EIF3H EIF3I EIF3L EIF4B EIF6 ELAVL1 ENO1 EPPK1 ERH ERLIN1 ERLIN2 ESYT1 FABP4 FABP5 FAF2 FARSA FASN FAU FLG FLG2 FLNA FLNB GANAB GAPDH GDI2 GGCT GGH GLOD4 GLYR1 GMFG GPI GSDMA GSN GSTO1 GSTP1 H4C1 HAL HCLS1 HMGB2 HNRNPA0 HNRNPA2B1 HNRNPA3 HNRNPD HNRNPF HNRNPH1 HNRNPK HNRNPL HNRNPM HNRNPR HNRNPU HPX HRNR HSD3B2 HSP90AA1 HSP90AB1 HSP90B1 HSPA1A HSPA5 HSPA8 HSPA9 HSPB1 ILF2 ILF3 IMMT IPO8 JUP KCTD17 KCTD2 KCTD5 KDM6B KHDRBS1 KIAA0753 KIF11 KLK15 KLK5 KLK7 KPLCE KPRP KRT1 KRT10 KRT13 KRT14 KRT16 KRT17 KRT19 KRT2 KRT23 KRT3 KRT31 KRT32 KRT33A KRT33B KRT34 KRT35 KRT36 KRT39 KRT4 KRT5 KRT6A KRT6B KRT6C KRT75 KRT76 KRT77 KRT78 KRT80 KRT81 KRT83 KRT84 KRT85 KRT86 KRT9 KRTAP11-1 KRTAP13-1 KRTAP13-2 KRTAP13-4 KRTAP3-1 KRTAP3-3 KRTAP4-3 KRTAP4-4 KRTAP4-7 KRTAP6-1 KRTAP7-1 KRTAP9-6 LACRT LAP3 LBR LCN1 LDHA LGALS1 LGALS3 LGALS7 LIMCH1 LMNA LRRC15 LTF LY6G6C LYG1 LYNX1 LYZ MBNL1 MCTP1 MND1 MOB2 MSN MT-ATP6 MYCBP MYH15 MYH9 NAP1L1 NCCRP1 NONO NPM1 NRG3 NT5C2 NUCLEOLIN NUDT21 NUFIP2 ODR4 OTUD4 P4HB PA2G4 PABPC1 PABPC4 PABPN1 PAICS PCBP1 PCBP2 PDIA6 PDLIM1 PFKFB3 PFN1 PGAM1 PGAM5 PGK1 PHGDH PIGR PIP PKM PKP1 PKP3 PLBD1 PLCD1 PLEC PNP POF1B PPIA PPL PPM1A PPM1B PRAMEF4 PRDX1 PRDX2 PRDX3 PRDX6 PREX1 PRH1 PRMT5 PRPF31 PRTN3 PSMA1 PSMA2 PSMA3 PSMA4 PSMA5 PSMA6 PSMB1 PSMB3 PSMB4 PSMB5 PSMB6 PSMB7 PSMC1 PSMC2 PSMC3 PSMC4 PSMC6 PSMD11 PSMD13 PSMD2 PSMD4 PSMD6 PSMD7 PSPC1 QPRT QSOX1 RACK1 RAN RBM10 RBM39 RNF5 RNH1 RPL10A RPL11 RPL12 RPL13 RPL14 RPL15 RPL18 RPL18A RPL19 RPL21 RPL23 RPL23A RPL24 RPL26 RPL27 RPL27A RPL28 RPL29 RPL3 RPL30 RPL32 RPL34 RPL35 RPL35A RPL36 RPL37 RPL37A RPL38 RPL4 RPL5 RPL6 RPL7 RPL7A RPL8 RPL9 RPLP1 RPLP2 RPS11 RPS12 RPS13 RPS14 RPS15 RPS15A RPS18 RPS19 RPS2 RPS20 RPS21 RPS23 RPS24 RPS25 RPS28 RPS3 RPS3A RPS4X RPS5 RPS6 RPS7 RPS8 RPS9 S100A14 S100A3 S100A8 S100A9 SBSN SCYL2 SELENBP1 SERBP1 SERF2 SERPINA12 SERPINB12 SERPINB13 SERPINB5 SERPINB7 SF3B1 SF3B2 SF3B3 SF3B5 SFN SFPQ SH3BGRL3 SLC25A5 SLC25A6 SLURP1 SMARCA1 SMR3B SND1 SNRNP200 SNRPD1 SNRPD3 SNRPE SOD1 SPIN1 SPIN4 SPINK5 SPINK6 SPINK7 SQSTM1 SRP9 SRSF3 SRSF7 STK38 STK38L STOM SYNCRIP TAB1 TAGLN2 TAS1R1 TCP1 TECR TF TGM1 TGM3 TGM5 THRAP3 TKT TMED10 TMEM259 TMEM33 TMOD3 TMPO TMSB4X TOLLIP TPI1 TPP1 TRA2B TRIM21 TRIM28 TRIM29 TUBA4A TUBB8 TUFM TXN TXNRD1 U2AF2 UBAC2 UQCRC2 UQCRH VARS1 VCP VDAC2 VIM VSIG8 WARS1 WDR77 WTAP YBX1 YOD1 YWHAE YWHAZ ZG16B ZNF706 ZYX
Column: 41467_2021_25664_MOESM6_ESM.xlsx-Raw_data-Gene_names; 41467_2021_25664_MOESM6_ESM.xlsx-Analysis-Gene_names
Caption: we performed liquid chromatography-tandem mass spectrometry (LC-MS/MS) and compared proteins immunoprecipitated from lysates of MOLM-1**3**  Supplementary Data 3

Genes (418): ABCA13 ABCB10 ACTA1 ACTB ACTN1 ACTN4 ACTR2 ACTR3 AHCY AHSG ALB ALYREF AMY1C ANXA1 ANXA2 ANXA4 ARG1 ARGLU1 ARPC1B ARPC5 ASPRV1 ATP5F1A AZGP1 BAG2 BAG6 BCAS2 BCLAF1 BPIFB1 BRI3BP BTK CALML3 CALML5 CALR CANX CAPZA1 CASP14 CAT CCDC88C CCT2 CCT3 CCT4 CCT5 CCT6A CCT7 CCT8 CFL1 CLIC3 CLNS1A COPA CORO1C CPA4 CRABP2 CREG1 CRNN CRYAB CST1 CST2 CST4 CSTA CSTB CTSD CTSG CTSV CYC1 DBI DCD DCUN1D2 DDX21 DDX39B DDX3X DDX6 DEFA3 DHX15 DHX9 DMBT1 DNAJB1 DSC1 DSC3 DSG1 DSG4 DSP DUSP14 DYNLL2 ECM1 EEF1B2 EEF1D EEF1G EEF2 EFTUD2 EIF3A EIF3C EIF3D EIF3I EIF3L EIF4A1 EIF4B EIF6 ELAVL1 ENO1 ERH ERLIN1 ERLIN2 ESYT1 FABP5 FAF2 FASN FAU FLG FLG2 FLNA FLNB GANAB GAPDH GDI2 GGCT GGH GLUD1 GSDMA GSTO1 GSTP1 H1-2 H2AC20 H2BC21 H4C16 HAL HBA2 HLA-C HMGB1 HMGB2 HNRNPA0 HNRNPA2B1 HNRNPA3 HNRNPF HNRNPK HNRNPL HNRNPR HNRNPU HPX HRNR HSP90AA1 HSP90AB1 HSP90B1 HSPA1B HSPA5 HSPA8 HSPA9 HSPB1 ILF2 ILF3 IMMT JCHAIN JUP KCTD2 KCTD5 KDM6B KHDRBS1 KIAA0753 KIF11 KLK7 KPLCE KPRP KRT1 KRT10 KRT13 KRT14 KRT16 KRT17 KRT19 KRT2 KRT23 KRT3 KRT31 KRT32 KRT33A KRT33B KRT34 KRT35 KRT36 KRT39 KRT4 KRT5 KRT6A KRT6B KRT6C KRT73 KRT75 KRT76 KRT77 KRT78 KRT80 KRT83 KRT84 KRT85 KRT86 KRT9 KRTAP11-1 KRTAP13-1 KRTAP13-2 KRTAP2-1 KRTAP3-1 KRTAP3-3 KRTAP4-3 KRTAP6-1 LACRT LAP3 LBR LCN1 LDHA LGALS1 LGALS3 LGALS7B LMNA LRRC15 LTF LYNX1 LYZ MBNL1 MND1 MSN MT-ATP6 MYH15 MYH9 NCCRP1 NME2 NONO NPM1 NT5C2 NUCLEOLIN NUDT21 NUFIP2 ODR4 OTUD4 P4HB PA2G4 PABPC4 PABPN1 PAICS PCBP1 PDIA6 PDLIM1 PFKFB3 PFN1 PGAM1 PGAM5 PGK1 PHGDH PIGR PIP PKM PKP3 PLBD1 PLEC PNP POF1B PPIA PPM1A PPM1B PPP1CA PRDX2 PRDX3 PRDX6 PRMT5 PRPF31 PSMA1 PSMA2 PSMA3 PSMA5 PSMA7 PSMB1 PSMB4 PSMB5 PSMB6 PSMB7 PSMC1 PSMC2 PSMC3 PSMC4 PSMD11 PSMD4 PSMD6 PSMD7 QSOX1 RACK1 RAN RBBP4 RBM39 RNF5 RNH1 RPL10A RPL11 RPL12 RPL13 RPL13A RPL14 RPL15 RPL18 RPL21 RPL23 RPL23A RPL24 RPL27 RPL27A RPL28 RPL29 RPL3 RPL30 RPL32 RPL34 RPL35 RPL35A RPL36 RPL37 RPL37A RPL4 RPL5 RPL6 RPL7 RPL7A RPL8 RPL9 RPLP0 RPLP1 RPLP2 RPS10 RPS11 RPS12 RPS14 RPS18 RPS19 RPS20 RPS21 RPS23 RPS24 RPS25 RPS26 RPS27A RPS28 RPS3 RPS3A RPS4X RPS6 RPS7 RPS8 RPS9 RPSA S100A14 S100A3 S100A7A S100A8 S100A9 SBSN SELENBP1 SERBP1 SERPINA12 SERPINB12 SERPINB3 SERPINB5 SERPINB7 SF3B1 SF3B3 SF3B5 SFN SFPQ SH3BGRL3 SLC25A5 SLC25A6 SLURP1 SMR3B SND1 SNRNP200 SNRPD3 SNRPE SPIN1 SQSTM1 SRP9 SRSF6 SRSF7 STK38 STK38L STOM SYNCRIP TAB1 TAGLN2 TCP1 TGM1 TGM3 THRAP3 TKT TMED10 TMEM33 TMPO TOLLIP TPP1 TRIM21 TRIM28 TRIM29 TUBA1B TUBA4A TUBB TUBB2B TUBB4B TUBB8 TUFM TXN TXNRD1 U2AF2 UBAC2 UQCRH VARS1 VCP VIM VSIG8 WARS1 WDR77 WTAP YWHAE YWHAZ ZYX
Column: 41467_2021_25664_MOESM6_ESM.xlsx-Analysis-Mapped_Gene_Symbol; 41467_2021_25664_MOESM6_ESM.xlsx-graphs-Mapped_Gene_Symbol
Caption: we performed liquid chromatography-tandem mass spectrometry (LC-MS/MS) and compared proteins immunoprecipitated from lysates of MOLM-1**3**  Supplementary Data 3

Genes (91): ABCB10 ACTR2 ANXA1 ARPC5 ATP5F1A BAG2 BAG6 BRI3BP CANX CCT3 CCT8 CPA4 CST1 CSTB CTSC CTSV CYC1 DDX21 DDX6 DHX15 DNAJB1 EEF1D ERLIN1 ERLIN2 FAF2 GLYR1 GSN HMGB2 HNRNPD HSP90AB1 HSPA1A HSPA5 HSPA8 HSPA9 HSPB1 KCTD17 KRT13 KRT19 KRT33B KRT4 KRT84 LBR NUDT21 PIP PPM1B PRTN3 PSMA1 PSMA2 PSMA5 PSMA6 PSMB1 PSMB6 PSMC2 PSMC3 PSMC6 PSMD11 PSMD2 PSMD4 PSMD6 RNF5 RPL18A RPL23A RPL24 RPL30 RPL4 RPL9 RPLP1 RPS12 RPS15A RPS24 RPS3 RPS8 S100A8 SF3B2 SLC25A5 SLC25A6 SMR3B SND1 SQSTM1 STK38 TAB1 TKT TMED10 TMEM33 TMOD3 TMSB4X UBAC2 UQCRH VCP VDAC2 ZG16B
Column: 41467_2021_25664_MOESM6_ESM.xlsx-average_confid_WT_vs_ctrl_MG-Gene_names
Caption: we performed liquid chromatography-tandem mass spectrometry (LC-MS/MS) and compared proteins immunoprecipitated from lysates of MOLM-1**3**  Supplementary Data 3

Genes (101): ABCB10 ACTA1 ACTR2 ANXA1 ARPC5 ATP5F1A BAG2 BAG6 BRI3BP CANX CCT3 CCT8 CPA4 CST1 CSTB CTSC CTSV CYC1 DDX21 DDX6 DHX15 DNAJB1 EEF1D EIF3C ERLIN1 ERLIN2 FAF2 FBL GLYR1 GSN HMGB2 HNRNPD HSP90AB1 HSPA1A HSPA5 HSPA8 HSPA9 HSPB1 KCTD17 KRT13 KRT19 KRT33B KRT4 KRT84 LBR NUDT21 PIP PPM1B PPP1CA PRTN3 PSMA1 PSMA2 PSMA5 PSMA6 PSMA7 PSMB1 PSMB6 PSMC2 PSMC3 PSMC6 PSMD11 PSMD2 PSMD4 PSMD6 RBBP4 RNF5 RPL10 RPL18A RPL23A RPL24 RPL30 RPL4 RPL9 RPLP1 RPS12 RPS15A RPS24 RPS3 RPS8 S100A8 SF3B2 SLC25A5 SLC25A6 SMR3B SND1 SQSTM1 STK38 TAB1 TKT TMED10 TMEM33 TMOD3 TMSB4X TUBA1B TUBB UBAC2 UBB UQCRH VCP VDAC2 ZG16B
Column: 41467_2021_25664_MOESM6_ESM.xlsx-average_confid_WT_vs_ctrl_MG-User_Input
Caption: we performed liquid chromatography-tandem mass spectrometry (LC-MS/MS) and compared proteins immunoprecipitated from lysates of MOLM-1**3**  Supplementary Data 3

Genes (101): ABCB10 ACTA1 ACTR2 ANXA1 ARPC5 ATP5F1A BAG2 BAG6 BRI3BP CANX CCT3 CCT8 CPA4 CST1 CSTB CTSC CTSV CYC1 DDX21 DDX6 DHX15 DNAJB1 EEF1D EIF3C ERLIN1 ERLIN2 FAF2 FBL GLYR1 GSN HMGB2 HNRNPD HSP90AB1 HSPA1B HSPA5 HSPA8 HSPA9 HSPB1 KCTD17 KRT13 KRT19 KRT33B KRT4 KRT84 LBR NUDT21 PIP PPM1B PPP1CC PRTN3 PSMA1 PSMA2 PSMA5 PSMA6 PSMA7 PSMB1 PSMB6 PSMC2 PSMC3 PSMC6 PSMD11 PSMD2 PSMD4 PSMD6 RBBP4 RNF5 RPL10 RPL18A RPL23A RPL24 RPL30 RPL4 RPL9 RPLP1 RPS12 RPS15A RPS24 RPS3 RPS8 S100A8 SF3B2 SLC25A5 SLC25A6 SMR3B SND1 SQSTM1 STK38 TAB1 TKT TMED10 TMEM33 TMOD3 TMSB4X TUBA1B TUBB UBAC2 UBB UQCRH VCP VDAC2 ZG16B
Column: 41467_2021_25664_MOESM6_ESM.xlsx-average_confid_WT_vs_ctrl_MG-Mapped_Gene_Symbol
Caption: we performed liquid chromatography-tandem mass spectrometry (LC-MS/MS) and compared proteins immunoprecipitated from lysates of MOLM-1**3**  Supplementary Data 3

Genes (56): ACTR2 ANXA1 ATP5F1A BAG2 BAG6 BRI3BP CCT3 CCT8 CPA4 DHX15 EEF1D ERLIN1 ERLIN2 FAF2 GSN HSP90AB1 HSPA1A HSPA5 HSPA8 HSPA9 HSPB1 KRT13 KRT19 KRT33B KRT84 PPM1B PSMA1 PSMA2 PSMA5 PSMA6 PSMB1 PSMB6 PSMC2 PSMC3 PSMC6 PSMD11 RNF5 RPL18A RPL30 RPL4 RPLP1 RPS15A RPS24 RPS3 RPS8 S100A8 SF3B2 SLC25A5 SLC25A6 SQSTM1 STK38 TMEM33 TMOD3 UBAC2 VCP VDAC2
Column: 41467_2021_25664_MOESM6_ESM.xlsx-high_confidence_WT_vs_Ctrl_MG-Gene_names
Caption: we performed liquid chromatography-tandem mass spectrometry (LC-MS/MS) and compared proteins immunoprecipitated from lysates of MOLM-1**3**  Supplementary Data 3

Genes (64): ACTA1 ACTR2 ANXA1 ATP5F1A BAG2 BAG6 BRI3BP CCT3 CCT8 CPA4 DHX15 EEF1D EIF3C ERLIN1 ERLIN2 FAF2 GSN HSP90AB1 HSPA1A HSPA5 HSPA8 HSPA9 HSPB1 KRT13 KRT19 KRT33B KRT84 PPM1B PSMA1 PSMA2 PSMA5 PSMA6 PSMA7 PSMB1 PSMB6 PSMC2 PSMC3 PSMC6 PSMD11 RBBP4 RNF5 RPL10 RPL18A RPL30 RPL4 RPLP1 RPS15A RPS24 RPS3 RPS8 S100A8 SF3B2 SLC25A5 SLC25A6 SQSTM1 STK38 TMEM33 TMOD3 TUBA1B TUBB UBAC2 UBB VCP VDAC2
Column: 41467_2021_25664_MOESM6_ESM.xlsx-high_confidence_WT_vs_Ctrl_MG-User_Input; 41467_2021_25664_MOESM6_ESM.xlsx-graphs-User_Input; 41467_2021_25664_MOESM6_ESM.xlsx-Table-Gene_name
Caption: we performed liquid chromatography-tandem mass spectrometry (LC-MS/MS) and compared proteins immunoprecipitated from lysates of MOLM-1**3**  Supplementary Data 3

Genes (64): ACTA1 ACTR2 ANXA1 ATP5F1A BAG2 BAG6 BRI3BP CCT3 CCT8 CPA4 DHX15 EEF1D EIF3C ERLIN1 ERLIN2 FAF2 GSN HSP90AB1 HSPA1B HSPA5 HSPA8 HSPA9 HSPB1 KRT13 KRT19 KRT33B KRT84 PPM1B PSMA1 PSMA2 PSMA5 PSMA6 PSMA7 PSMB1 PSMB6 PSMC2 PSMC3 PSMC6 PSMD11 RBBP4 RNF5 RPL10 RPL18A RPL30 RPL4 RPLP1 RPS15A RPS24 RPS3 RPS8 S100A8 SF3B2 SLC25A5 SLC25A6 SQSTM1 STK38 TMEM33 TMOD3 TUBA1B TUBB UBAC2 UBB VCP VDAC2
Column: 41467_2021_25664_MOESM6_ESM.xlsx-high_confidence_WT_vs_Ctrl_MG-Mapped_Gene_Symbol
Caption: we performed liquid chromatography-tandem mass spectrometry (LC-MS/MS) and compared proteins immunoprecipitated from lysates of MOLM-1**3**  Supplementary Data 3

Genes (21): BAG2 BAG6 BRI3BP ERLIN1 ERLIN2 FAF2 HSPA1A HSPA8 PSMA1 PSMA5 PSMC2 PSMC3 PSMC6 PSMD11 RNF5 SLC25A5 SLC25A6 SQSTM1 TMEM33 UBAC2 VCP
Column: 41467_2021_25664_MOESM6_ESM.xlsx-high_confidence_-_Btz-Gene_names
Caption: we performed liquid chromatography-tandem mass spectrometry (LC-MS/MS) and compared proteins immunoprecipitated from lysates of MOLM-1**3**  Supplementary Data 3

Genes (24): BAG2 BAG6 BRI3BP EIF3C ERLIN1 ERLIN2 FAF2 HSPA1A HSPA8 PSMA1 PSMA5 PSMC2 PSMC3 PSMC6 PSMD11 RNF5 SLC25A5 SLC25A6 SQSTM1 TMEM33 TUBA1B UBAC2 UBB VCP
Column: 41467_2021_25664_MOESM6_ESM.xlsx-high_confidence_-_Btz-User_Input
Caption: we performed liquid chromatography-tandem mass spectrometry (LC-MS/MS) and compared proteins immunoprecipitated from lysates of MOLM-1**3**  Supplementary Data 3

Genes (24): BAG2 BAG6 BRI3BP EIF3C ERLIN1 ERLIN2 FAF2 HSPA1B HSPA8 PSMA1 PSMA5 PSMC2 PSMC3 PSMC6 PSMD11 RNF5 SLC25A5 SLC25A6 SQSTM1 TMEM33 TUBA1B UBAC2 UBB VCP
Column: 41467_2021_25664_MOESM6_ESM.xlsx-high_confidence_-_Btz-Mapped_Gene_Symbol
Caption: we performed liquid chromatography-tandem mass spectrometry (LC-MS/MS) and compared proteins immunoprecipitated from lysates of MOLM-1**3**  Supplementary Data 3

Genes (15): BAG2 CALR CANX DNAJB1 ERLIN1 HSP90AA1 HSP90AB1 HSP90B1 HSPA1A HSPA5 HSPA8 HSPA9 P4HB PDIA6 VCP
Column: 41467_2021_25664_MOESM6_ESM.xlsx-graphs-User_Input_1
Caption: we performed liquid chromatography-tandem mass spectrometry (LC-MS/MS) and compared proteins immunoprecipitated from lysates of MOLM-1**3**  Supplementary Data 3

Genes (21): ANXA1 BAG2 BRI3BP CPA4 ERLIN1 ERLIN2 FAF2 HSP90AB1 HSPA1A HSPA5 HSPA8 HSPA9 RBBP4 RNF5 S100A8 SLC25A5 SLC25A6 TMEM33 UBAC2 VCP VDAC2
Column: 41467_2021_25664_MOESM6_ESM.xlsx-Table_B-Gene_names
Caption: we performed liquid chromatography-tandem mass spectrometry (LC-MS/MS) and compared proteins immunoprecipitated from lysates of MOLM-1**3**  Supplementary Data 3

Paper: PMC8437979
